Paper: PMC12827101
Source: Rummagene, which extracts columns of genes from supplementary tables. Genes are given as human symbols even where the study used another organism, and not in the table's order.

Column: fphar-16-1706936.nxml-TABLE_2-Targets; fphar-16-1706936.nxml-TABLE_3-Targets
Genes (10): IL6, BCL2, CASP3, IL1B, TNF, TGFB1, AKT1, PPARG, MMP9, MAPK3
